Paper: PMC9363576
Gene lists read by software from the paper's tables and supplementary files (Rummagene). Names were converted to human gene symbols, whatever the organism studied; row order is not kept.

Column: Table_11.xlsx-tcga_darkolivegreen_module_cox-Supplementary_Table_S11_Cox_survival_regression_analysis_of_genes_in_the_darkolivegreen_module
Caption: ( Supplementary Table 1 ), GSE39582 ( Supplementary Table 2 ), and GSE17538 ( **Supplementary Table 3**)  Click here for additional data file
Genes (75): TRIM21, IFI6, OASL, ZNFX1, IFIT5, CMPK2, BTN3A3, JAK2, HLA-F, IL15RA, IFI35, TRIM69, HLA-C, PARP9, RSAD2, RTP4, IFI44, SECTM1, DTX3L, ASPHD2, IFIT3, SAMD9L, CASP10, HSH2D, IFI27, FBXO6, BST2, IRF7, ETV7, APOL1, APOL6, HLA-E, ISG15, APOL2, BTN3A1, PSMB8, DHX58, NLRC5, TNFSF10, TRAFD1, SP100, BTN3A2, PARP12, LAMP3, UBE2L6, IFIT1, OPTN, RIGI, PLAAT4, MX1, EPSTI1, TAP2, SAMD9, OAS2, SP140L, BIRC3, BATF2, IFIT2, STAT1, OAS3, HERC6, ISG20, B2M, PARP14, RNF19B, TMED7, RNF213, PSMB9, HLA-B, DDX60, TAP1, USP18, HLA-A, IFIH1, IRF1

Column: Table_10.xlsx-tcga_brown_module_cox-Supplementary_Table_S10_Cox_survival_regression_analysis_of_genes_in_the_brown_module
Caption: enrichment score of immune characteristics in TCGA-COAD ( Supplementary Table 1 ), GSE39582 ( **Supplementary Table 2**)  Click here for additional data file
Genes (962): NOTCH2, MYOF, TXNIP, LCP1, CD48, CST7, MCUB, MXRA8, ID1, ACTA2, OLFML2A, ITGAX, CCL5, CCL21, GAS1, CERCAM, MSC, CRABP2, RGS2, PLD3, AMIGO2, BGN, SERPINH1, EHD2, HCFC1R1, MFAP2, TRIM22, CCL11, KLF9, SLAMF7, GUCY1B1, PRF1, CNN3, PTGS1, BCAM, SFXN3, PLK3, RIN3, FADS2, SDS, GJA4, HSPG2, HSD17B14, STK10, NAGK, LBH, C1orf54, SLAMF8, CFI, FKBP9, MFNG, GMFG, CXCL8, HDAC7, LTBP3, FMOD, COL14A1, PKIG, ELN, CDH11, MAP7D1, ARHGEF17, ZHX2, IRS1, GLIS2, ANXA1, SPOCK1, GLIPR1, RNF122, TMEM47, SIRPA, LOXL2, SEPTIN6, GPX8, RAMP2, PODXL, ITGA11, RIPOR1, CCL18, NID1, GJB2, GASK1B, CD4, NATD1, SRGN, FHL1, RBPMS, PIK3AP1, CLCF1, ACP2, PLEKHA4, GSN, SMO, LGALS1, LPXN, HLA-DQA2, CST2, DENND2B, EVA1B, SH3PXD2B, GRP, NOTCH3, ANO1, COL6A3, CIMAP1B, STAB1, PLTP, ZFP36L1, SIT1, LOXL1, G0S2, SMPD1, AQP1, CD248, SLC12A4, HEG1, HEYL, A2M, PLA2G7, ARID5A, ELK3, RNASE6, TPP1, CSGALNACT2, UBTD1, MRGPRF, CD99L2, AMOTL2, LRRC8A, ST3GAL1, GLT8D2, NLGN2, GPR137B, CRISPLD2, BLVRA, FPR1, PECAM1, ITGA9, LRP1, NOS3, MCAM, GIMAP7, CDKN2B, B3GNT9, AEBP1, ARHGAP30, FAS, PCED1B, PDE3A, RAP2B, LOX, HLA-DQB1, GUCY1A1, ITPRIP, LSP1, CSF2RB, MYH10, FAM20C, P3H3, MMP11, MXRA7, NFIC, A4GALT, PXDC1, TNFRSF1B, C3, SOCS1, HSPB6, TSPAN9, CD83, ZBTB47, MMRN2, CLEC14A, CD7, HLA-DQB2, ECM1, CLIP3, COL6A1, FBLIM1, ADGRA2, ABHD4, ACKR1, MARVELD1, MGAT1, BHLHE41, PRCP, COL3A1, MOB3A, ATP2B4, MRC2, APLNR, THEMIS2, OSMR, COL16A1, THBS2, SULF1, ENG, RARRES1, FOXO1, IRF2BPL, ADAMTS1, TSC22D3, SOD2, VCAM1, ZNF385A, SLC24A3, CD53, CD8A, YPEL3, MMP9, SUSD6, TNFRSF18, FRZB, FBLN5, EFEMP2, RFTN1, LRIG1, SLCO2A1, ANGPTL2, RGS19, FOXF1, EMILIN1, ABI3, TMED7, C1QTNF1, ALOX5AP, PPP1R14A, MXRA5, PARVA, ICAM1, SDC3, WAS, MT2A, IL3RA, HLA-DPA1, CARD16, CSPG4, CLEC3B, COL11A1, MYLK, CCL4L2, STC1, RTL8A, LIMD2, NCS1, MPEG1, CTSZ, EVI2B, MAB21L2, PLVAP, GRK5, COMP, LGMN, CD40, ILK, TENT5C, ANGPTL4, FAP, ARL4C, EMP3, MYADM, COL10A1, RGS16, OLFML2B, CD163, KCTD10, CRY2, NDST1, DEGS1, COL6A2, PDGFRB, TRANK1, PLXDC2, SPSB1, ASPN, GEM, TP53INP2, IGLL5, FMNL1, COL15A1, CITED2, LRRC32, RAC2, COL5A3, TREM2, CCL3, LDOC1, PLPPR2, SYDE1, PTGDS, IQSEC1, CD2, CD52, ETS1, ASAP3, MICB, NR2F1, ESAM, SORBS1, VEGFB, PML, HPSE, TNFAIP6, GAL3ST4, SERPINF1, CDIP1, TIPE2, FKBP10, PIAS3, CCL4, PAM, HTRA1, SCARF2, NREP, FADS1, ENPP2, CORO1A, IGFBP4, MAFB, TYROBP, CTSF, TBC1D9, PMP22, SELL, KANK2, HLA-DMB, FNDC1, TLN1, EDNRA, TSPAN2, TNFRSF4, TIMP2, CYTIP, WBP1L, SNX18, RARRES2, MSRB3, CXCL10, MAOB, ARMCX2, THY1, ENO2, GBP4, PTGS2, SLC2A3, RAB11FIP5, RGS5, SNAI1, LRRC15, KLHDC8B, CYBRD1, PLEKHO2, SFRP4, PRRX1, PIM2, S100A9, ACTN1, SGCE, LST1, COX7A1, DCN, CDH5, CHST11, CYGB, MGP, RASA3, GJA1, PALLD, UNC5B, PDGFA, DPT, SMAP2, LRRC25, MAP4K4, S1PR1, CYBB, FILIP1L, PTAFR, SEMA4C, TNFAIP2, RAB23, LAMB2, RAMP1, CTSD, ANXA6, CYTH3, GGT5, BCL2A1, FPR3, RGCC, AXL, F2R, SOX18, RGL1, RASL12, ITGA5, MERTK, CCN2, GBP1, FIBIN, CD82, GPC1, VIM, HAS2, GPR68, RGS1, TRIB2, MAF, ACVR1, ITPKB, LAMB1, SLC7A7, PNMA1, FCGR3A, NDEL1, SKI, CCL13, VSIG4, DAPK1, FZD8, MZB1, COPZ2, MFAP4, WNT5A, TGFB1I1, PLAU, PRDM1, NES, NAB2, MFGE8, CLMP, BICD2, HLA-DPB1, MRC1, CTSO, FBLN2, RBMS1, HLA-DRA, OLFML3, FLT1, OLFM2, LIX1L, EMP1, PDGFC, AOC3, TMEM158, EPAS1, IGFBP5, VCAN, HLA-DRB5, FLNA, CCDC80, EMILIN2, FERMT2, COL1A1, SPON1, TPSB2, VIP, CFH, NRSN2, MAGEH1, TNS3, FSTL1, ADGRF5, NCF4, C1orf216, CRTC3, CD3E, RAI2, CALHM6, PLEK, SLFN11, NFKBIE, PPP1R18, CDK2AP1, ARHGAP1, CCR1, LATS2, PLA2G15, SCPEP1, CD93, CRIP2, GPSM3, CAV2, NRP1, CD79A, C1QA, C5AR1, TPST1, ADAMDEC1, NCF2, CALD1, COL18A1, IL10RA, CH25H, F2RL2, DES, RDX, FLNC, ZBTB4, HLA-DMA, CCDC106, SHISA4, LTB, ROBO1, HIP1, CLSTN3, ADGRL4, SGK1, GBP2, NXN, LUM, RNF24, ADAMTS2, CCDC69, FBLN1, PDGFRA, SYNPO, IL34, POSTN, MMP14, RENBP, BMF, PCOLCE, VKORC1, SAMHD1, MAN2B1, FNBP1, SASH3, PLA1A, GNA12, DRAM1, C1S, S100A8, C11orf96, CCDC3, SPOCK2, WWTR1, ADAM19, NDN, RTL8B, PLPP1, P3H4, PDPN, NPC1, CXCL13, GREM1, ADA2, FCMR, C1QC, ITGB5, FCER1G, HCLS1, TCN2, KCTD11, CD74, COL7A1, SMARCA1, ZCCHC24, KCTD15, PBXIP1, HOXD8, BCL6, MYH11, MNDA, KDR, ARHGDIB, FN1, FAM219A, APOL3, PLAT, FCGR2A, CMTM3, SEC14L1, SLC36A1, LAMA5, GNG11, VAV1, SH2B3, MYD88, CD3D, ACP5, SAMSN1, PACS1, PPM1M, CPQ, SLC43A3, IFI16, RUNX3, PTPRC, IGFBP6, WIPF1, PIM1, LMOD1, ABTB1, IL2RB, GALNS, ENTPD1, VASN, PELO, TNS1, TSPAN4, PILRA, TMEM140, RELB, TRPV2, IL1RN, DENND5A, PLK2, BCL9L, CHST15, DCBLD2, APOC1, GZMA, MAP3K8, PDGFB, LOC107987457, RPS6KA2, SDC2, NFKBIA, CDC42EP3, PI4K2A, HCST, AKAP12, TMEM119, PRXL2C, LMO4, NFKB2, FZD2, RUNX1, TAGLN, SERPINB9, MSR1, LAMC1, MS4A6A, FOXF2, SEMA6B, TNS2, EVI2A, GPR34, CCL2, FADS3, SNAI2, F13A1, LAMA4, CPA3, PSAP, PDLIM7, CLEC4A, COL4A2, APOD, CD37, S100A4, COL5A1, PRNP, SELPLG, GPX3, CPM, PBX3, MDFIC, LAPTM5, IL1R1, LITAF, RNF144A, FSTL3, GABARAPL1, LAP3, ADAM8, PHLDA3, DPYSL3, BMP1, CXCL11, THBD, RCBTB2, THBS1, VWF, ST3GAL2, SPARCL1, TGFB1, SPI1, DERL3, ADAM12, IL4I1, RCN3, TMEM204, BATF, RHOBTB1, CSF1R, TGFB3, GIMAP4, WARS1, TSPYL2, FAM167B, CD59, CTSL, LCP2, DEPP1, LTBP2, CD86, RAMP3, CCN1, ZNF362, MMP3, HAPLN3, ACTG2, LEF1, PREX1, IL1B, PFKFB3, CLEC11A, TMEM132A, SERPING1, HLA-DQA1, SLCO2B1, IDO1, KCTD12, CD300A, TPM2, PIP4K2A, THBS3, PLBD2, RAB34, LY96, MAP3K3, TPSAB1, LPAR1, RTL8C, GALNT18, TPBG, HAVCR2, COL4A1, ARRB2, OAZ2, UBD, HEXA, C1R, SLC66A3, RASSF5, AKR1B1, PCDH18, SPP1, CX3CL1, TRIM8, FBN1, RAB13, COL12A1, DTX3, NID2, MMP10, CAVIN3, IRAG1, TUBB6, ORAI2, KLF2, NNMT, TIMP1, VAMP5, SHC1, IGFBP3, CD27, DAPP1, HMOX1, HLA-DOA, NR2F2, EFEMP1, WASF1, OSM, SLC39A13, LTBP1, APOL4, SOCS3, GM2A, CDR2L, CCL19, VPS35L, VSIR, C1RL, JCHAIN, STAT2, FGL2, FBXO32, SNN, RFLNB, EDIL3, CD34, ANXA5, CLU, FSCN1, HTRA3, PDLIM4, RCAN1, FHL3, WNT2, CTSC, CD14, IL18BP, MOXD1, BDKRB2, EGFL7, COL8A2, P3H1, VAT1, LIPA, BASP1, PER1, MMP12, CCDC71L, TMC8, RAI14, C3AR1, TNFSF12, CPVL, DCBLD1, FZD1, NECAP2, FERMT3, RAB31, DBN1, ALOX5, FYN, LHFPL6, PDZRN3, GIMAP6, CXCR4, CTSK, ANTXR1, PLEKHO1, GPR183, GNAI2, GLIPR2, MS4A4A, ID4, CBX6, PLAUR, PLXND1, MT1X, AIF1, SVIL, DUSP1, TNFAIP3, TGM2, PLN, AHDC1, STOM, FKBP7, COL5A2, CCN4, BACE1, SFRP2, SLFN5, ICAM2, INHBA, DKK3, GPX7, COTL1, RUSC2, ADAMTS12, TPM1, POGLUT2, MMP2, GYPC, MEF2D, PEA15, CSF1, HOMER3, TXNDC15, FGD1, MYL9, ACKR3, DOK2, MSN, RTN2, HLA-DRB1, CALHM2, SLCO3A1, NRP2, TYMP, CAV1, VCL, BEX4, FOLR2, CXCL9, FGR, PXDN, ZSWIM4, TK2, HCK, C1orf198, CSRP1, APOE, RAB3IL1, SELENOM, PTPRU, MDFI, ITGB2, MS4A7, IGFBP7, IL4R, CHST14, ISLR, SMAD7, SULF2, TCEAL3, FGFR1, CDKN1C, SLC15A3, CRYAB, COL8A1, CLDN5, SPON2, LY86, VAMP2, CCL4L1, FCGR2C, ARHGAP23, MEGF6, CES1, MMP1, NPC2, PDLIM3, KIRREL1, PLPP3, SIPA1, NKG7, RASSF2, TNFRSF1A, PIK3IP1, SPARC, TNC, CTHRC1, CTSB, C1QB, CNN1, CHI3L1, IL7R, PLEKHF1, TUBA1A, CD200, LCK, TBC1D2B, SERPINE1, PKD2, COL1A2, DACT1, DCHS1, PODN, CPXM1, SEMA7A, TBKBP1, WWC3, SPHK1, PRAF2, ITM2A, GPNMB, KLHL5, CAVIN1, GADD45B, MT1E, IGSF6, CXCL12, STX2, STAT5A
